Paper: PMC9296070 (part 17 of 21)
Source: Rummagene, which extracts columns of genes from supplementary tables. Genes are given as human symbols even where the study used another organism, and not in the table's order.

Column: cd-21-0291_supplementary_table_1_suppst1.xlsx-GBM056-2-HGNC_ID
Caption: Click here for additional data file
Genes (100): GGTLC1, KDM2B, SMPD3, MPO, BAIAP2, ZNF479, KCNH1, DDA1, SCML2, C3, OR8J1, DSC1, AVPR1A, DTNBP1, TMPRSS13, LILRA4, CYP2S1, LARGE2, LGI4, EPHA6, RHOXF2, CCN3, DUOXA2, DNHD1, PIK3R1, TAS1R3, WASHC5, MCM5, GSTA2, ZNF737, GOLGA8N, THSD7B, PIK3R6, DNAH2, PRODH2, PRR19, LRP2, ABCC9, KIR2DL3, CBLB, MUC16, PLPPR5, OR2H1, FUBP1, AGAP2, CNTNAP5, ATP10B, PCDHB5, CCDC13, ABHD16B, PHYH, MBTPS1, LAMA1, NLRP5, CFTR, MYOCD, PCDHB7, DCST2, MXRA5, SH3TC2, DRC11, SPG7, PCM1, NECTIN3, NOS1, CDH9, FCGBP, SERPINB11, IGSF22, TTBK1, OR8U1, KCNH7, CRIM1, ARHGAP33, SPACDR, COL11A1, SAMD9, LETM1, RUNX2, MALRD1, OR5D13, ROM1, SPATA22, HECTD4, KIR3DL2, SNX4, CAVIN3, SKIC2, GNAS, MUC5B, CDK13, RNF145, PXMP2, COMMD8, CYYR1, PCDHGA2, UBE2N, LCORL, GUCA2B, SCTR

Column: cd-21-0291_supplementary_table_1_suppst1.xlsx-GBM056-3-SYMBOL
Caption: Click here for additional data file
Genes (97): C16orf96, NLRP5, RHOXF2, MYRIP, DUOXA2, MALRD1, SCML2, CYYR1, SNX4, ROM1, SPACDR, MYOCD, KIR3DL2, PCDHB5, GSTA2, PCDHB7, SERPINB11, HPDL, EPHA6, CFTR, COL11A1, LCORL, NOS1, ATP10B, LGI4, WASHC5, CRIM1, COMMD8, LILRA4, AGAP2, DRC11, MXRA5, CNTNAP5, PIK3R6, KCNH1, GOLGA8N, DDA1, MUC16, PXMP2, KIR2DL3, DCST2, SKIC2, ZFP2, PRR19, ZNF479, DSC1, AVPR1A, ARHGAP33, PCDHA9, PHYH, RNF145, ZXDC, BAIAP2, LARGE2, THSD7B, SAMD9, MPO, GUCA2B, LAMA1, PLPPR5, MBTPS1, TTBK1, CYP2S1, DTNBP1, OR5D13, GGTLC1, TAS1R3, SPTY2D1, CDH9, SPG7, LETM1, PIK3R1, ZNF737, GNAS, C3, TMPRSS13, ABCC9, SMPD3, LRP2, MUC5B, KDM2B, ABHD16B, OR8J1, DNAH2, KCNH7, CCDC13, SCTR, CAVIN3, UBE2N, HECTD4, OR8U1, SUCLG2, PCDHGA2, FUBP1, CDK13, PCM1, PRODH2

Column: cd-21-0291_supplementary_table_1_suppst1.xlsx-GBM056-3-HGNC_ID
Caption: Click here for additional data file
Genes (98): HECTD4, PIK3R6, MALRD1, EPHA6, C16orf96, PIK3R1, ABHD16B, PCDHA9, THSD7B, SKIC2, KIR3DL2, FUBP1, ZNF737, PCDHGA2, TAS1R3, GUCA2B, C3, PRODH2, TTBK1, DSC1, CCN3, LAMA1, PLPPR5, HPDL, DNAH2, SPACDR, MYRIP, ZFP2, DUOXA2, CCDC13, GSTA2, SMPD3, KCNH1, SCML2, KDM2B, PCDHB7, KCNH7, RHOXF2, GGTLC1, OR8U1, NOS1, OR8J1, ARHGAP33, AVPR1A, LARGE2, SERPINB11, OR5D13, CAVIN3, MUC16, PHYH, LCORL, DDA1, TMPRSS13, WASHC5, ABCC9, DTNBP1, COL11A1, CDH9, MYOCD, LILRA4, GNAS, ZXDC, LRP2, ATP10B, SPTY2D1, MXRA5, SNX4, CFTR, SPG7, MBTPS1, CDK13, MUC5B, AGAP2, PCM1, MPO, ROM1, UBE2N, PXMP2, SUCLG2, SCTR, BAIAP2, KIR2DL3, LGI4, ZNF479, LETM1, SAMD9, NLRP5, PCDHB5, RNF145, GOLGA8N, DCST2, CNTNAP5, DRC11, CYYR1, PRR19, CYP2S1, COMMD8, CRIM1

Column: cd-21-0291_supplementary_table_1_suppst1.xlsx-GBM059-1-SYMBOL; cd-21-0291_supplementary_table_1_suppst1.xlsx-GBM059-1-HGNC_ID
Caption: Click here for additional data file
Genes (56): NUDC, PREX2, CCDC141, SERPINA10, SPOCK3, EPHB6, ANKRD18B, BPI, THSD4, RBM20, MX2, MPP4, PERP, PDE4A, ANK2, SLC5A7, GLT8D2, MUC16, SCN1A, ALPI, UBE2O, HMGB2, ERMAP, LCORL, RHOG, ITGA9, MYO9A, PTEN, BPIFB2, TET2, MRGPRX3, MAP3K6, MYH11, ZNF813, FOXE3, AMZ1, HNF4A, C17orf113, STPG1, UGT2B11, FMR1, MED18, C10orf71, CPXCR1, SCN10A, DNAJC27, KHSRP, SPEN, LILRA4, ADGRB1, NLRP14, CD163, C8B, SOX9, MCF2L2, OTOP1

Column: cd-21-0291_supplementary_table_1_suppst1.xlsx-GBM059-2-SYMBOL; cd-21-0291_supplementary_table_1_suppst1.xlsx-GBM059-2-HGNC_ID
Caption: Click here for additional data file
Genes (83): HNF4A, C10orf71, SCN10A, UGT2B11, FMR1, SLC5A7, MYH11, KYAT3, SLC6A15, OR13C4, CCDC141, SPEN, ADGB, MRGPRX3, PERP, PTEN, ZNF813, SPAST, UBE2O, ZAN, OSMR, SPOCK3, ZNF729, MCF2L2, KRT72, NOTCH3, NUDC, SERPINA10, VNN2, PDE4A, STPG1, MAP3K6, NR2F1, KIF2B, AMZ1, AKAP6, MYO9A, FARP1, RBM20, RHOG, KHSRP, ABHD4, MPP4, NLRP14, THEMIS, LCORL, BPI, ALPI, BPIFB2, TIPARP, FOXE3, CALCOCO1, MX2, CACNA1C, ADGRB1, CPXCR1, PCSK2, EPB41L3, PREX2, ZNF335, ANKRD18B, DNAJC27, EPHB6, SCUBE2, CD163, ITGA9, LTV1, OR6C74, OTOP1, SOX9, TET2, IQCB1, NOBOX, C8B, MED18, MUC16, MYLIP, ANK2, ENGASE, RGS21, SCN1A, THSD4, LILRA4

Column: cd-21-0291_supplementary_table_1_suppst1.xlsx-GBM059-3-SYMBOL; cd-21-0291_supplementary_table_1_suppst1.xlsx-GBM059-3-HGNC_ID
Caption: Click here for additional data file
Genes (64): TIPARP, FARP1, SPOCK3, STPG1, CD163, KAZN, SCN10A, BPI, PTPRCAP, ZAN, UGT2B11, C10orf71, MED18, RGS21, SERPINA10, CALCOCO1, ANKRD18B, SOX9, CCDC141, ZNF335, VNN2, KYAT3, ZNF813, SCUBE2, SLIT3, MCF2L2, KRT72, PDE4A, FMR1, NLRP14, SPEN, AMZ1, NOTCH3, LCORL, EPHB6, BPIFB2, DNAJC27, OTOP1, KHSRP, RBM20, ADGRB1, MPP4, PTEN, HNF4A, TET2, ALPI, THSD4, SCN1A, THEMIS, RHOG, ADGB, IQCB1, HAL, LZTR1, NUDC, AKAP6, NOBOX, UBE2O, SPAST, FOXE3, ZNF729, GAB2, PERP, OSMR

Column: cd-21-0291_supplementary_table_1_suppst1.xlsx-GBM062-1-SYMBOL; cd-21-0291_supplementary_table_1_suppst1.xlsx-GBM062-1-HGNC_ID
Caption: Click here for additional data file
Genes (98): MALRD1, SLC25A37, USP7, PRDX4, KCNJ15, HOXB5, KLHL26, BMP15, SHROOM3, PAX3, HSPB6, TRIL, IDS, HS6ST3, CACNB2, ARMC3, COL22A1, MS4A10, SPDYE4, GPR119, RAG1, RAX, IDH1, FOSB, LCE2B, ITGA1, TAF7L, TP53, GLRA2, BCL6B, IQGAP3, AXIN1, TMEM164, FUBP1, CCN1, DENND6B, SCN5A, LRP4, ACTRT1, A2M, ZNF507, FHIT, POLI, COLGALT2, RARRES2, WHRN, PLAG1, KBTBD3, ATR, MBTPS2, AMER1, ANKEF1, RIPOR3, CNTNAP2, ARB2A, LENG1, NUMA1, TBC1D25, SACK1H, OR4Q3, MEGF6, CSDE1, COL4A1, PGP, ALDH4A1, HSFX3, JAKMIP1, NEO1, SLC15A5, FER, ADGRL2, CRTC1, PPM1N, BIRC3, DMXL1, PRKCB, OPA3, KEL, PARD6B, XPO4, ZFHX3, DLG2, ANKRD24, LRTM3, VPS13A, DCHS1, C12orf76, SELL, SOCS1, LRRC7, ESPN, REEP6, HNRNPL, LRRC1, ITPRIP, GJB2, FBRSL1, SMARCA4

Column: cd-21-0291_supplementary_table_1_suppst1.xlsx-GBM062-2-SYMBOL; cd-21-0291_supplementary_table_1_suppst1.xlsx-GBM062-2-HGNC_ID
Caption: Click here for additional data file
Genes (86): TRIL, SPRY3, CCN1, GPR119, HS6ST3, CACNB2, ARMC3, RAG1, WHRN, ABCA7, SHROOM3, LRRC7, SLCO3A1, SCN5A, MS4A10, MALRD1, GLRA2, ACTRT1, IL2RG, OPA3, SOCS1, TMEM164, ANKEF1, KEL, SMARCA4, LRP4, GRM4, HTR1D, RIPOR3, DIP2B, RARRES2, BCL6B, FHIT, OR4Q3, ADGRL2, VPS13A, TACC2, AIFM3, TEF, REEP6, TP53, AXIN1, ZFHX3, DMXL1, COL22A1, LCE1A, CRTC1, SELL, HAL, LCE2B, IDH1, LRRC1, RAX, ESPN, TBC1D25, CSDE1, NRG1, HSFX3, FER, PRDX4, JAKMIP1, NUMA1, C12orf76, PARD6B, KCNJ15, MUC2, SLC15A5, H6PD, DCHS1, PLAG1, ZNF507, MIER1, ATR, SPDYE4, LRTM3, PANX2, PAX3, ALDH4A1, GJB2, ANKRD24, SACK1H, TMED1, MSN, BLTP1, ITGA1, MBTPS2

Column: cd-21-0291_supplementary_table_1_suppst1.xlsx-GBM062-3-SYMBOL; cd-21-0291_supplementary_table_1_suppst1.xlsx-GBM062-3-HGNC_ID
Caption: Click here for additional data file
Genes (84): HSFX3, LRRC1, GPR119, ZFHX3, SCN5A, POLI, GJB2, HS6ST3, KBTBD3, MS4A10, GLRA2, PGP, KCNJ15, MBTPS2, PRKCB, OR4Q3, ALDH4A1, NUMA1, ESPN, DMXL1, COLGALT2, SOCS1, LRTM3, COL4A1, ATR, ADGRL2, CNTNAP2, FHIT, PPM1N, DCHS1, FER, SPATA31D1, DENND6B, ITGA1, IDH1, RAX, LRP4, TP53, LCE2B, LRRC7, BCL6B, WHRN, OPA3, AXIN1, COL22A1, SLCO3A1, CRTC1, ZNF81, BMP15, ANKRD24, ACTRT1, ARB2A, PRDX4, ARMC3, STK39, OR5D13, SMARCA4, MALRD1, TBC1D25, KLHL33, ANKEF1, RAG1, ZNF507, SHROOM3, C12orf76, JAKMIP1, KEL, SACK1H, TRIL, HOXB5, PARD6B, TMEM164, LOXL2, PAX3, RIPOR3, RARRES2, VPS13A, SGSM1, CACNB2, MTUS2, MEF2C, SELL, SPDYE4, CCN1

Column: cd-21-0291_supplementary_table_1_suppst1.xlsx-GBM063-1-SYMBOL; cd-21-0291_supplementary_table_1_suppst1.xlsx-GBM063-1-HGNC_ID
Caption: Click here for additional data file
Genes (73): PCM1, OR8S1, NOS1, SLIT3, ZNF165, OR2M4, WDR64, LYSMD3, DNAH7, SLC26A5, BDH1, AHCYL1, NSD3, OR4K2, CACNB2, HES7, CLTC, UBA7, PIK3CA, CCDC141, ACVR1, WDR86, CELF3, MPL, PGPEP1L, OR52K1, ABHD15, RBBP8NL, COQ10B, ZNF770, PLXNC1, TTF2, PCDHA1, PRB2, RBBP6, MAS1, SAMD4B, CXCL12, CABP5, ALPP, ZNF292, KLHL26, UFD1, CSMD2, C22orf31, DTX1, COL22A1, GCN1, SLC11A2, NEIL3, HRNR, KRTAP4-2, SLC44A1, NCAPD2, GRM3, SSTR5, CNGA3, CREBBP, VWA2, SFXN5, TSPY3, FOXN4, MTCL1, H4C7, RANBP2, SPACA1, AUTS2, DPYD, SYT17, OPCML, CLEC4G, SSC5D, NYAP2

Column: cd-21-0291_supplementary_table_1_suppst1.xlsx-GBM063-2-SYMBOL; cd-21-0291_supplementary_table_1_suppst1.xlsx-GBM063-2-HGNC_ID
Caption: Click here for additional data file
Genes (70): C22orf31, UFD1, PCM1, COL22A1, KRTAP4-2, RANBP2, NOS1, OPCML, ALPP, SLC11A2, DTX1, SSTR5, PGPEP1L, VWA2, DPYD, PLXNC1, AHCYL1, SFXN5, ZNF165, LYSMD3, PRB2, HES7, NSD3, OR8S1, MTCL1, ZNF292, FOXN4, CELF3, GCN1, CLEC4G, KLHL26, RBBP6, NCAPD2, WDR64, CSMD2, DNAH7, GRM3, SLIT3, SLC26A5, ABHD15, UBA7, CNGA3, SAMD4B, ZNF770, ACVR1, OR4K2, SSC5D, HRNR, CABP5, TTF2, NEIL3, WDR86, TSPY3, OR2M4, AUTS2, CXCL12, COQ10B, CCDC141, CREBBP, CLTC, SYT17, H4C7, OR52K1, SPACA1, MPL, NYAP2, BDH1, MAS1, RBBP8NL, SLC44A1

Column: cd-21-0291_supplementary_table_1_suppst1.xlsx-GBM063-3-SYMBOL; cd-21-0291_supplementary_table_1_suppst1.xlsx-GBM063-3-HGNC_ID
Caption: Click here for additional data file
Genes (32): RANBP2, C22orf31, WDR64, RBBP8NL, PGPEP1L, PRB2, TSPY3, SLC26A5, H4C7, FOXN4, WDR86, PCDHA1, OR4K2, SSC5D, ZNF705D, SLC11A2, SSTR5, CSMD2, NCAPD2, ZNF770, BDH1, NOS1, DNAH7, DPYD, SLCO3A1, HLA-DQA2, MTCL1, LYSMD3, KLHL26, ZNF165, CREBBP, COQ10B

Column: cd-21-0291_supplementary_table_1_suppst1.xlsx-GBM064-1-SYMBOL; cd-21-0291_supplementary_table_1_suppst1.xlsx-GBM064-1-HGNC_ID
Caption: Click here for additional data file
Genes (47): PDE1B, PZP, CADM1, ARID2, PTPN14, DIPK2B, TMEM219, PRAMEF12, TMEM201, PDZRN4, NEURL4, MMP13, JPH3, RRS1, SYCE1L, LRP4, SAP130, ERICH6B, PGS1, AR, NOP2, TMEM39A, ATAT1, MALRD1, RADIL, PIK3CG, PTEN, DRD4, POLR3G, PARD6B, CRISPLD1, LETM1, GRIP2, KLK13, NLRP5, SLIT3, RFX6, CASS4, AK2, FMR1, COL18A1, RANBP1, DNAH3, KIAA1549, VSIG4, FAM186A, ADAMTS20

Column: cd-21-0291_supplementary_table_1_suppst1.xlsx-GBM064-2-SYMBOL; cd-21-0291_supplementary_table_1_suppst1.xlsx-GBM064-2-HGNC_ID
Caption: Click here for additional data file
Genes (45): TENM2, PIK3CG, SYCE1L, AR, SGO1, ERICH6B, PARD6B, DIPK2B, OR52N5, TMEM219, KIAA1549, KLK13, PZP, TMEM39A, MMP13, COL18A1, PDE1B, PGS1, CRISPLD1, JPH3, PRAMEF12, AK2, PTPN14, VSIG4, SAP130, SLIT3, QKI, LRP4, MALRD1, NEURL4, RRS1, RANBP1, FMR1, ADAMTS20, CNTN3, FAM186A, CASS4, GRIP2, DNAH3, PTEN, RADIL, NOP2, LETM1, CADM1, TMEM201

Column: cd-21-0291_supplementary_table_1_suppst1.xlsx-GBM064-3-SYMBOL; cd-21-0291_supplementary_table_1_suppst1.xlsx-GBM064-3-HGNC_ID
Caption: Click here for additional data file
Genes (40): RRS1, MALRD1, NEURL4, PGS1, VSIG4, AK2, QKI, CASS4, JPH3, GRIP2, CD3G, MMP13, LRP4, SLIT3, TMEM219, SYCE1L, DNAH3, CELF4, PDE1B, AR, NOP2, SAP130, PTPN14, FAM186A, GPR12, SGO1, KIAA1549, PRAMEF12, RADIL, TMEM201, CADM1, HCN4, CRISPLD1, FMR1, RANBP1, ADAMTS20, PZP, COL18A1, TMEM39A, DIPK2B

Column: cd-21-0291_supplementary_table_1_suppst1.xlsx-GBM065_Re-1-SYMBOL; cd-21-0291_supplementary_table_1_suppst1.xlsx-GBM065_Re-1-HGNC_ID
Caption: Click here for additional data file
Genes (1542): COL27A1, PPP1R15B, AHNAK2, WDR26, ZNF439, ZNF248, PANX2, HIVEP1, TMEM150C, AEN, ANKS6, ARMC2, VEZF1, NUP210, PIK3CD, CFAP100, NLRC3, MAN1B1, SNTA1, SPAG9, ANKRD6, CALHM1, BACE1, SLAMF9, MGA, GALNS, CRB2, MKI67, TRPC3, CACNG8, ARR3, CWF19L1, OR5AR1, TPCN1, TIPARP, KLHDC8A, MYADML2, TMEM143, FGFR2, MEPE, ZDHHC23, PMPCA, ZNF287, CYP4B1, GJB1, MYH3, CREB3L1, HOXB2, RPF1, ABHD17A, LRMDA, RNF213, CENPE, CHPF2, TYSND1, CHD8, FAT4, RBBP5, PRSS53, MX2, ARMCX1, ADM, CDH17, ARMC9, TRIM9, STARD9, DIDO1, THOC5, AKAP12, SLC35D2, PM20D1, TPR, PSTPIP2, ZNF841, IGSF22, COL28A1, VWF, OGA, EPN1, RUNDC3B, GATAD2A, TSPAN15, PHTF2, PLIN3, C16orf96, REXO5, CFAP44, FAM43B, EIF4ENIF1, EPHX3, ACSF2, INTS1, APOA4, PRL, RFC1, DOP1B, VPS45, ITPR3, GPR158, ARMCX4, TMPRSS4, MRPL19, MYO16, SLC9A3, NDUFAF2, DYRK3, PDE8A, NOD2, LNPK, RBFOX3, UNC79, TMEM102, PLEKHG7, HTATIP2, HRC, HTR1B, ZNF853, NPC1L1, MDC1, TIMM10, GABRG2, CUL3, MPL, CPAMD8, SYNE3, CPLX1, BSN, PBX1, HERC3, TRPC4, ZBTB26, RAB3GAP2, CHST3, C17orf113, DCHS1, TUBD1, FBXO46, MFF, ATP2B4, HIRA, DDX55, NFKB1, MYO18A, ZNF669, TGFBR3, OR7G2, OBSL1, AGAP3, SPNS2, BRINP2, MAP3K9, SHOC1, SMG1, AFF4, PTPRG, DDR1, DLG4, CHRNA9, COL18A1, ADAM30, ILKAP, SALL3, ATP2C1, SRMS, PRPF8, NTN1, PLCD3, PCDHAC1, C4orf36, STK25, KLHL7, ZNF532, TPBG, ARAP1, SYN3, TTN, CDK15, NAPRT, PKD1, TPRX1, LOXL2, HDHD5, ENC1, RNF212B, XPC, C11orf91, ADAMTSL3, PRKCZ, SUGP2, RCL1, ZSCAN1, HMX1, ABCA3, EBF3, TUBGCP6, MSH6, CSPG4, CLCN7, ANGEL1, TULP3, RBFOX1, MED22, TLR4, KEAP1, UFL1, TRIM24, GNPDA1, C11orf16, MRPL53, MTHFD1L, NMNAT1, TFG, KLHL40, GIT2, DOCK9, HECTD2, ZNF776, NRTN, HEXIM1, COL5A3, IGDCC4, SLF2, RPS13, ADRA2A, NUP210L, EHD4, BRI3BP, TSSK3, EPN3, DISP2, PATZ1, PLXNA2, DCTN4, SMTN, LCN6, RYR3, TMEM8B, IPO9, FOS, NOTCH4, TET3, CCKBR, SNCAIP, CPM, C6orf141, GUCY2C, INTS2, GABBR2, SPTBN5, HSPH1, ARHGAP6, MSRB2, NBEAL1, PCSK1N, DAB2, DDX59, TYRP1, THEM4, KNCN, TRIM50, C2orf76, AP1S3, XIRP2, OBSCN, CSMD1, EP300, LPAR3, SOX12, SLMAP, UBAP1, IL36A, ANKHD1, PKNOX1, RACK1, LRRC8B, DISP3, CES3, CCNT2, MAP3K6, EPAS1, EXD2, PELI3, KIAA1755, MUC17, HSPG2, PCDHGC4, ANKH, ALOX12B, EIF4E2, GPRASP3, FSD2, ISLR2, TRABD2A, RABIF, NEFM, BMP1, MAST4, GLA, ZNF835, AIDA, MAP3K12, ADHFE1, KANK1, RAB11FIP4, RASIP1, DMXL1, IPO13, MAPK13, KASH5, NEDD4, FRMD3, HEPH, NR2F1, NAPEPLD, RGSL1, URI1, ANO7, SKIC2, BFSP2, LEFTY1, BTNL2, PRG3, NUB1, TLX1, LPIN2, ITGA7, SIGLEC10, LHFPL6, TRAF4, MYCL, IFI27L2, SLC2A9, VTI1B, LGI4, ZNF423, C8orf82, SYNE2, RANBP6, WNK2, ANP32B, PDGFRB, VEPH1, ARSG, SULT1C4, ZFP30, CCDC40, MYSM1, KIAA1210, ROBO2, POLB, SPATS2, DLG3, CCDC178, GTF3C5, PCDH1, BCAM, MAGEL2, CNTNAP5, CBX7, RDH5, TNS3, ELMO1, PREX2, MMEL1, MST1R, PCK1, SH3BGRL3, APPL1, ZNF202, C2CD4B, E2F2, ZNF746, MED23, CPAP, AGFG2, SH2D2A, RGS3, BCL7A, LUZP1, TMA7, PAX2, MYBPHL, IRAK4, KDM4E, PLEKHG5, DENND5A, ADGRE2, QRICH2, PXYLP1, MAN1A1, SOAT2, MEX3D, NDUFB9, NDE1, GLI3, SYNJ2, WWC1, CDK12, FIZ1, LTBP2, HOOK2, EBF4, DNAAF1, DRICH1, SLC75A1, SYT5, SLIT2, SPTY2D1, DGCR8, NFS1, TAB2, ZNF687, ENTREP1, NHSL2, RIN2, MYO9A, NKPD1, KIAA0408, ITGAX, SCRIB, PLXNB2, ITGB4, PIEZO1, DLGAP4, NUMBL, ARHGAP5, USP28, ETS2, PGLYRP3, CDC14A, AEBP2, SREK1, PRKACB, NUTM2G, TJP3, ZNF576, OR6C68, PAX4, TRIM46, PNLDC1, POLR1A, MKRN3, SERPINB10, KIF13B, MAMDC2, CNNM2, PPFIA4, KBTBD3, SCN8A, ADGRL2, CATSPERT, TAF1L, ZNF225, CCDC66, KDM3B, DUSP14, ZNF880, TNK2, CD8B, CASKIN1, IRAK1, HECTD4, SLC7A5, TRIL, ADGRB3, WSCD1, CEP164, ATXN2L, NR2F6, VWA8, BBS4, NR2C2, ABCF2, ATP5MG, SEC23A, ZBTB49, ARHGAP27, PRPF3, SCNN1A, THAP9, HSPA2, KCTD15, HERC2, RENBP, LRP2, EGFLAM, ARHGEF6, FBXO39, CRYBG2, TSC22D1, DPF1, ABCA2, ALDH4A1, CLCN3, TOP1, CDKN3, HSD17B14, ANKRD44, LURAP1L, SRRM3, USP54, VWA5B1, RFPL2, PTK2, ITIH6, SLC13A3, SLIT3, LCAT, NUP107, NRP2, GHDC, TPO, TPST1, MARF1, FAS, IFT54, KCNK6, ZCWPW1, TCTN2, MKRN1, ARL6IP6, TP53, UPP1, SOCS1, RAB3C, MANEAL, APOH, MAP2, PCDHA3, FMO4, KCNH7, SAP30BP, RHPN1, MROH1, METTL23, MYH6, RCOR1, TNS1, SLC16A3, PPCS, PKDCC, ACAP3, SCYL2, GNL2, SBF1, TENT4A, TACC1, NUDT13, AGO2, RERE, NBEAL2, LAMC1, ZMIZ2, AHNAK, NIPSNAP3B, MAML3, TIGD5, PCDH8, SLC25A21, TMOD4, MC3R, RGMB, ARID1B, FYRD1, DAPP1, MUC5B, CAMSAP3, UBR4, SEPTIN11, TCF3, VAC14, RXFP3, SEZ6L, LPL, ASAP1, HEG1, FANCA, MLXIPL, SON, PLCXD2, SUSD6, DYNC2I1, STIM1, MAP3K10, LENG8, ATP2A2, RP2, TTLL5, HNRNPA1L2, PHF14, FLNC, RBM38, GPM6B, PUS1, PPM1M, PIP5K1A, B3GNT2, TRANK1, TFAP2C, COL26A1, RANBP2, CEP120, TRAPPC6A, TSPYL1, SPDYE4, PIGZ, CCDC110, SLC39A7, GGN, RNF32, RTN3, CARD9, FBXO42, LTV1, KRABD3, GTF3C1, CIDEA, ERCC6L, SEMA5B, DGLUCY, DDX42, SHC2, YWHAH, OLFML1, ST14, HRG, ACTRT2, NECTIN1, SEPTIN3, BCL2L2, RASAL3, CTTN, SLC35F4, C1QL4, CLPTM1, CDH1, TUBB8, ACTL10, RASAL2, TGM6, PAX3, NRXN3, LRP1, PTPRU, POLDIP2, NUP98, SULT6B1, MMP15, TENT4B, CPQ, C4orf50, GRM6, DNAJB2, SERTAD1, ZC3H11A, ESYT3, XRCC3, IRX2, PFKFB2, ACVR1B, MYO1G, PARP12, LGI3, ALKBH5, PLCB2, YBX3, ARHGEF2, GCKR, CD7, MGRN1, EPHA10, ADA, UBE2C, MLH3, TUT7, LONRF1, KANK4, LINGO4, ZFP92, NPR1, ITGA3, MYT1, FNBP1, RAB3D, ACACB, RAPGEF5, SIRPD, BLOC1S4, NEB, CCDC120, COL4A3, KIF1B, NCOA6, ADAM8, KRTAP5-11, NECTIN2, PPP1R12C, RIPOR2, KIF2B, AIF1, MADD, TSPAN2, PPP1CB, PKNOX2, PEAR1, ZNF175, RESF1, TCF15, ADCY2, MYO5C, KIF18B, BECN1, MMP26, TBC1D31, EXOC7, CNOT12, ATL1, AP2B1, CD82, NWD2, DIP2A, TTLL10, DNAH6, CALU, POU3F1, GOLGA4, QTMAN, DUS1L, BORCS6, TCEANC2, SCAF8, C19orf47, UBR3, WASHC4, DYNC1H1, TUFT1, NKD2, FOLR3, ARRB1, HSPA12B, SRPK2, SLC13A5, CDH23, RO60, PHF8, ASB9, PIK3R3, CENPT, GNA15, PCSK4, WNT2B, SHANK1, XXYLT1, PODXL, ASAP3, SYT7, PPARGC1B, RRM1, OR4D1, PCOLCE, OLFM3, PAK1, KLHL5, ACAA1, PDK4, FOXC2, ZZEF1, CLDND1, CCDC7, SGSH, A4GALT, PIGS, SPATS2L, CEP192, LRP6, FGFR3, BICD1, PLEKHA8, ALMS1, TWIST1, YARS2, EFR3B, AFF2, RCBTB1, CCDC73, PTCD1, PPFIA2, ZEB2, DDB2, TRIP12, ZDHHC19, C5AR2, ASB2, DELE1, CABS1, ZNF33A, PARP14, COL6A3, PTPN6, TMX2, CARNS1, NDN, ZNF697, DENND4A, COA8, CEP295, VSIG1, SDK1, OR1L3, PIK3CG, ZNF831, SH3PXD2A, ZMYM3, ZGRF1, TRIM56, CHKB, MROH2B, TMEM200A, FDXACB1, GREB1, FOLH1, POLD3, MAGEA8, SCIN, FAM13A, ALS2, CREB5, TNIK, AMER2, APOBEC3C, BLTP2, FAM120B, EPHB1, VANGL2, CDA, EGF, SATB2, HCFC1, ATRX, ZNF107, BDNF, CFAP46, ZDHHC13, EPC2, DHX36, FASN, MIDEAS, MBTPS2, TMEM214, TRMT11, MYH9, SPATA31F1, MAP3K21, ZNF382, SDK2, GALNT10, CDKN1B, RGPD3, AZI2, TMTC4, PRRG4, GEN1, EHD1, STK11, MINAR1, INPP5F, RPS6KA5, USP10, OR7C1, CRAT, TTI1, CPT1C, BGLAP, COL4A5, PLEKHG4B, LDB2, CUX1, DHRS2, LEKR1, EEF1AKMT4-ECE2, SPATA4, NUP160, ENPP3, PNKP, IQGAP1, AREL1, KCNA2, SMARCD1, ZNF268, HIP1, ZNF451, CRACD, LPP, ZFYVE26, CCNL2, SLC39A4, CHDH, SRRM4, OTOF, ZXDB, C1QBP, GUSB, TIMD4, CHST8, CUZD1, TRIM66, ABHD16A, GPRASP1, SLC27A4, AGAP6, ANTXRL, SCRN2, OSBPL11, LENG1, CYFIP1, SLC35E1, MYZAP, NCOA2, CEL, EHBP1L1, PCDHA8, SPARCL1, IPO4, UNC13C, PTPN3, LSR, EPC1, GMEB2, FCMR, UHRF1, ACSS2, HAO2, CCDC157, BRD8, FLYWCH1, SP9, DGKI, EML5, LMTK2, CMTM7, DYNC2H1, ZNF407, LPCAT3, TSPOAP1, PRUNE2, AP5B1, SPANXN1, ZNF275, CCDC71, NCKAP1, NDUFS7, MROH7, PGBD2, SLC2A4RG, URB1, ACOX3, DRC5, IMPDH2, ZNF212, ANK2, FRMPD1, TTLL11, EGR3, TM9SF2, TRO, ATP1A4, SSTR4, CAND2, EMSY, SIM1, CFAP410, NPHS1, HDAC5, MBD5, TULP4, LENEP, GAB1, ARMC7, SGSM3, LPIN3, TSEN54, CEP19, IQCM, ARID5B, NOL8, LNX1, EPB41L4B, CHD4, FCGBP, CACNA1S, COL11A1, LAMA5, MSS51, GSE1, ABLIM2, PTPRT, OR10H1, PPP2R2C, PCDHGA1, FNDC3A, TRIM36, SEPTIN9, POLK, ROBO3, CDC42BPB, ATXN7L3, NFATC1, TRIM17, DLC1, SLC39A8, FMNL3, AKAP11, TBL1XR1, LEPR, SEC24C, OSBPL1A, ACADL, DGKH, BCAN, SMC3, LRRC74A, NOP14, ANKRD24, ATN1, PTPN23, RPRD2, PRPF6, TELO2, SPATA7, MGAM, MIB1, SPON2, CAMSAP2, SLC29A4, CREB3L2, SIPA1L2, LIN7C, RNF144B, CRMP1, DGAT2, SIX5, DYNC1I1, ZCCHC14, FER1L6, SORBS1, SZT2, GBX2, WDFY2, PCDH11X, TXLNB, SKI, SLC38A8, SPTBN1, WDR7, HSPA1L, USB1, FFAR4, TMEM219, LRP3, RHBDL3, EPS8L1, KIR3DL3, ZNF428, SYT8, CPSF3, ANKMY1, LMBR1, PIK3IP1, ABCG8, MFN2, SP7, CARD10, PAQR9, ATG2A, CA7, ZC3H12B, FAM193B, UGT1A1, RBAK, MAPK8IP2, USP49, ORC1, TRPM6, UBA1, FHIP2A, NANS, LRRC56, NR1D1, ADO, SUPT5H, ECEL1, MACROD1, NINL, BMP6, ADGRB2, SLFNL1, ATP2B3, MORC4, YTHDF1, STON2, SSTR5, ATP1A1, PTGR3, CCDC177, POMT2, SS18L2, NDUFS2, TECTA, SPATA31D1, TBL3, MBTPS1, A2ML1, MRPL44, IGF2, CCDC78, RADIL, VIL1, RECQL5, STK26, SHANK3, PRDM15, XPNPEP2, GRM5, CWC15, SH3RF2, ABCC3, YIPF2, CSRNP1, INPP5B, XYLT1, SLC22A8, DCDC1, DNAJC1, SRXN1, MYO7A, GCK, PRKD2, XPO4, SUGCT, PNLIPRP3, C11orf58, CHST15, ZHX2, FAM111B, PIWIL2, VARS1, JUND, UROS, MTMR4, TRAPPC8, SPTB, CHD3, MMP14, DPP10, TMTC1, PLA2G3, EDF1, ZBTB24, TRIM39-RPP21, KYAT1, RPL28, CPSF1, MRPS14, ANXA6, ZDHHC5, EEF1D, DRC3, PCDHGA2, H2BC14, PABPN1L, MAGEB1, LHX2, ASTN1, C1QTNF5, GDAP1L1, PRX, PTPN11, HEMK2, FANCC, TTYH2, ATF7, TMC8, ZNF496, RUNX1, SEC23IP, SHISA9, BROX, NIM1K, MAP3K3, C2CD2L, NDUFAF3, COL6A6, GUCY1A1, CSGALNACT1, METRNL, CHMP4B, TUBGCP3, CEP95, CST4, ADCY1, MAFA, OR1L4, DACT2, RBFOX2, PLEKHH1, NEK8, GPR45, SH2B1, AMPH, VAX1, FAT2, MAMLD1, OPA3, NUMA1, RAD51B, DDX39B, TNFRSF9, DMXL2, BRPF1, NDUFA13, SLC25A3, RTL3, PLCB1, HOXA7, LRRC27, ASPM, SLCO2A1, ANO8, IKBIP, MACF1, KMT2E, TMEM147, FRZB, SCO2, COLGALT2, SCN4A, STX10, FAM193A, SLC44A3, MARCKSL1, GLI4, SECISBP2L, RAP1GAP, INPPL1, CDC42BPG, RFXANK, PRSS35, DOCK5, ZCCHC24, NDRG2, DZIP1L, PLEKHM2, ZNF140, ARHGAP40, PMEPA1, VPS35, RHOBTB3, SOX10, FBXW2, SNX30, PARP9, COL16A1, MEGF9, FBXL22, PELP1, IFT140, TUBG2, ISL2, SORCS2, SLC12A7, TGIF2-RAB5IF, PLEC, BSX, PCSK9, RPL3, ARFGEF3, PKD1L1, ENDOV, STK11IP, HS3ST3A1, CYP4A22, C1orf56, CLCN6, SLC22A1, KCNU1, ESRP2, PNP, ZSCAN10, ZFYVE16, ATP2B2, TMEM41B, AP1B1, SYNJ2BP, FANCI, STOML3, AOX1, CHST12, FAM194C, KANSL1, UCKL1, KL, KIAA1549, KRT76, OST4, LZTS3, IDH1, TXLNA, BTN2A2, TRAT1, ASPHD2, NF2, ERBB2, TEP1, STXBP3, KMT5A, RXRA, CARD8, NOP56, CAPN2, USP2, AIMP1, ZNF689, NDUFAF5, ZNF155, GMIP, LMOD3, RBM44, MAP3K11, KIF19, PVRIG, FKBP4, HECW2, SLC16A8, SEMA4A, SBF2, SEPTIN4, SAXO6, TAF6, C1QTNF2, PTH, RNF208, SMARCA4, MUC2, OR9A2, CRIP2, ADRA1B, TNRC18, HPDL, WDR45B, IGFN1, ME3, ACTL7B, UNC80, NRARP, SSH3, ANK1, OXTR, PCDHA1, ATP1B1, FRMPD3, TNFAIP2, ACSM2B, POLR1F, DST, PAOX, LEMD3, CAMTA1, ALPP, MORF4L1, EVA1B, MUC6, GATA2, RPAP1, SLC6A12, DNAH9, RAG1, FMR1, NLRX1, POC5, NAV2, MUC19, IL19, MYO5B, SQSTM1, VIT, SLC38A5, CC2D1A, NCBP3, NKTR, RNF145, PRND, GALR3, MTMR3, LSS, UPF2, DNAJA4, PPP2R1B, KPNA5, IL5, BTLA, DNHD1, CHST7, FBRSL1, PTPRN2, ZWILCH, RTL10, BFSP1, SYNE1, BCORL1, CDC42EP5, TAF1B, CABIN1, FANCG, EIF2B2, C3orf18, VPS9D1, BUB1B, KIAA1217, CYP2J2, ARHGAP33, ATG2B, ADGRA3, COX15, MYO9B, TMPRSS5, ANKRD35, ZNF554, XRN1, KPNB1, CFAP36, ZSWIM8, BEST3, ETF1, TCEANC, COPB2, PXDC1, CBX5, POU3F4, SENP3, PCDHGC3, HIF3A, ATP6V0A2, ERCC5, FGD5, CGAS, IL23R, GRIN3B, HNF4A, DNAH17, CFAP70, LSM11, OPLAH, CPZ, UVSSA, RYR1, NKIRAS2, SLC24A5, GABBR1, XAB2, CYBRD1, ORMDL2, SPECC1, ZFHX4, PSMD2, MEGF6, SLC60A1, KHNYN, DEF6, ZNF638, JPH3, HOXD9, CACNA1C, GPATCH2, SRSF10, LHFPL5, GPN3, H3-3B, RGL3, OR1J1, SLC27A6, RTKN2, OPRK1, ADCY9, TBX2, LMO7, SPTLC1, CLCNKA, IER5, PSG11, ABCB11, SIVA1, MESP1, PDIA6, TNN, LPAR4, FZD9, KLK2, A2M, FASLG, GGT6, GPR153, ANOS1, CLU, DMGDH, THOC6, SNX29, INSRR, FBXL19, KCNV2, SYT13, ZSWIM4, MSRA, LIPE, AKR7A2, REN, BUB1B-PAK6, HES7, MAP3K20, RPL15, NIP7, ZNF16, REV1, OTOG, GFRA3, NAV1, NF1, ACAN, POU2F2, CFAP91, NPL, ACTL9, USP35, ADSL, INTS3, ACSL3, CBARP, ZNF385D, FAM120C, FDPS, CDH4, CCT6A, CCM2
